Gene lists read by software from the paper's tables and supplementary files (Rummagene). Names were converted to human gene symbols, whatever the organism studied; row order is not kept.

Genes (7): CXCL2, ANKRD1, EDN1, CXCL1, IL7, IL6, CXCL8
Column: Data_Sheet_1.docx-0-Human_Primers
Caption: RIGOL, Beijing, China, a power amplifier (CH-EA-500G, CH_HAIL), and a gauss meter (CH-1600, CH_HAIL; **Supplementary Figure 1**)  Click here for additional data file

Paper: PMC8632261
